Paper: PMC7646415
Source: Rummagene, which extracts columns of genes from supplementary tables. Genes are given as human symbols even where the study used another organism, and not in the table's order.

Column: ijn-15-8553.nxml--Formula_Code
Caption: through analysis of variance (ANOVA) using Design-Expert software (Design-Expert 11, State-Ease Inc., Minneapolis, USA) (**Table 2**)  Formulations and CQAs Values of ZT-Loaded NLCs Prepared According to 23 Full Factorial Design (See Table 1 for Composition)F1F2F3F4F5F6F7F8
Genes (6): F2, ATP5PF, F5, F3, F8, F7
